Paper: PMC8670936
Gene lists read by software from the paper's tables and supplementary files (Rummagene). Names were converted to human gene symbols, whatever the organism studied; row order is not kept.

Column: OMCL2021-8028427.nxml--Primary_antibodies_against
Caption: incubated with 20% goat serum for 30 min before adding the first primary antibodies (**Table 1**)  List of primary antibodiesp62LC3BUbiquitin4-HNESOD1CATCRPCFH
Genes (5): SOD1, MAP1LC3B, CFH, CAT, CRP
